Source: Rummagene, which extracts columns of genes from supplementary tables. Genes are given as human symbols even where the study used another organism, and not in the table's order.

Genes (108): ACTBL2, ADGRF1, AJAP1, ANPEP, ATOH8, BMAL2, C2orf92, CADM3, CADM4, CDH19, CEMIP, CHAC1, CLMP, COL4A1, COL4A2, CSRP2, DAPK1, DEPDC7, EFEMP1, ENC1, EPHA4, ESM1, F2RL2, FAM135B, FAM20C, FAT3, FDCSP, FLI1, FLT1, FOXF1, GABRA5, GALNT5, GEM, GLIPR1, GLIS3, GPX1, HACL1, HEG1, HSD17B10, HSPA2, HTATIP2, IFI44, IL24, IL33R, IRF4, ITGA3, JAG1, KCNN4, KYNU, ME3, MEOX2, MET, MMP2, MUC13, MYO10, NEBL, NEK10, NFASC, NFE2L3, NGFR, NR4A2, NR4A3, NRP1, NT5E, OTULINL, PAPPA, PAPSS2, PARM1, PCSK1, PLA2G7, PLPPR2, PLXNA2, PMEPA1, PPARG, PRDM1, PRR9, PTHLH, PXDN, RAB27B, SAMD5, SCML1, SDC2, SEMA3A, SEMA3C, SFRP1, SIRPB1, SLC14A1, SLC24A3, SLIT3, SLITRK6, STC1, SULF1, SV2C, TCN1, TFPI2, TGFA, TGFB1, TGFBR1, THSD4, TLR4, TP73, USP53, WNT5A, ZC4H2, ZNF385A, ZNF469, ZNF844, ZNF860
Column: FEB4-9999-0-s005.xlsx-Sheet1-Gene_Symbol

Paper: PMC13398474
